Paper: PMC12245449 (part 2 of 4)
Gene lists read by software from the paper's tables and supplementary files (Rummagene). Names were converted to human gene symbols, whatever the organism studied; row order is not kept.

Column: mmc2.xlsx-B_differentiation_gene-Genes_involved_in_the_calculation_of_differentiation_score_Bajpai_et_al_34_Related_to_Figure_2E
Genes (150): BNC2 GPR143 LYST TMED2 ZBTB1 COMMD5 HDAC4 DCT SRSF5 BACE2 SIRT6 HPS5 COMMD8 CCZ1B TMEM163 MSMO1 TMEM9B CCDC93 TYR EP300 FRYL CDKN2A SPTLC2 AP3B1 ZC3H4 SMG7 SPCS2 SIAH1 USF2 DEGS1 RAB7A MTMR6 GANAB PDCD10 RAB27A SLAIN1 ZNF428 WDR91 CDK12 AMBRA1 HAUS3 DEK RAB14 DTNBP1 CANX RPRD2 HPS6 ARPC3 CREBBP HNRNPR INTS8 COMMD3 HPS1 AP1M1 SHISA4 BLOC1S3 SPCS3 TBL1XR1 WDR81 AP3D1 SLC12A9 GPS2 HNRNPA2B1 MTMR9 B4GALT1 BLOC1S5 HPS4 SRSF3 SLC45A2 PSENEN DHX29 SNX13 INTS6 BAMBI SPAG16 SAFB DGKD SEC31A LZIC DYRK1A TBC1D5 VPS35 CMTR2 CTDSPL2 CCNK HSPA13 OCA2 AP1G1 HSPA5 KLF6 ANKRD27 CDC50A ARL8B SPTSSA ASCC2 COMMD2 CCDC22 FIP1L1 COMMD4 FIG4 ACTR2 NF2 BLOC1S2 SLC24A5 RBBP6 CHD8 CSK SLC17A5 QKI RBM5 VPS41 ACTR3 F8A1 ALKBH8 ARPC4 VPS26A IRF2BP2 HDAC3 MNT CUL5 RAB21 COMMD10 CD72 SLC33A1 SLC26A6 SLC24A4 KHDRBS1 WDFY1 RB1 ATP6V0A2 VPS18 ASCC3 BLOC1S6 F8A3 RAB9A SCAF4 TMED10 RAB32 TRAPPC13 VPS39 VPS29 VPS54 CLN3 NCOR1 SAR1A TAOK1 TRNAU1AP DNAJC13 SLC31A1 HPS3

Column: mmc2.xlsx-D_Average_gene_expression-Average_expression_of_NCC_and_melanocyte_genes_for_the_three_clusters_Related_to_Figure_2H; mmc3.xlsx-B_Average_gene_expression-Average_expression_of_NCC_and_melanocyte_marker_genes_for_the_three_time_point_groups_Related_to_Figure_3D
Genes (13): CDH2 TYR SOX10 MITF NES TYRP1 MAP2 PAX3 PMEL DCT NCAM1 MLANA TUBB3

Column: mmc2.xlsx-E_GO-BP_scores_for_neural_terms-Gene_involved_in_the_calculation_of_neural-related_GO-BP_term_scores_Related_to_Figure_S1G
Genes (410): CRMP1 ARHGEF25 NFASC CDK5 ZFYVE27 YTHDF1 PLXNB3 MARK2 CDH4 SEMA4C FBXO45 ARHGAP35 RUFY3 CDH1 PAFAH1B1 XK APOD LAMC2 PAK1 PTPN11 DOCK7 NEO1 PLXNA1 RHOG CAMSAP2 DPYSL5 B4GALT6 PARD6B ISL1 BDNF NCAM1 ARK2C TWF2 NKX6-1 SEMA3D RYK RAPH1 GSK3B WNT3 RAC2 DRAXIN NCAM2 FYN SLIT3 GDI1 MEGF8 DPYSL2 RTN4RL2 RTN4 ROBO2 EPHA2 BCL2 MMP2 S100B MAP3K13 MAP1A SEMA4B MYCBP2 PTPRZ1 BMPR2 SCN1B TIAM2 CDKL5 SEMA4F TRIM32 VASP WNT5A COBL HDAC6 KIF13B IGSF9 SIN3A HSP90AB1 FGFR2 UST CNTF EPHA4 RAB8A TNC TSKU TAOK2 LRRC4C ENAH LRP4 LAMA2 SMO NRCAM CDK5R1 DBN1 IFRD1 RAB10 GFRA3 SEMA4G POU3F2 CDKL3 SIAH1 UNC5C EFNA2 USP33 FLRT2 DIP2B EGR2 JAK2 TTL MACF1 FLNA RHOH GATA3 GLI3 EPHB1 CXCL12 CYFIP1 LAMA1 SPART KREMEN1 MAPK8IP3 CSPG5 GDF7 NGFR EFNA5 ADGRB1 PTPRF FEZ2 SMAD4 BOC CNTN1 C9orf72 DDR1 CDH2 EFNB3 BRAF EPHA5 NOG CDK5R2 NTN5 SEMA6B LLGL1 POU4F1 PAK2 CNP CHRNB2 BRSK1 SMURF1 PTCH1 CRABP2 ZDHHC17 WNT3A FLRT3 LPAR3 GAP43 CHL1 NTRK2 NIBAN2 ITGA4 JUN EFNB2 PARD3 RTN4RL1 IGF1R SEMA6C FKBP1B EFNA1 GRM7 ROBO1 ABL1 BSG METRN FOXD1 NUMB MAP2 B3GNT2 TRIO TSPO DBNL CNTN6 SZT2 HSP90AA1 TBC1D24 GOLGA4 EFNB1 NRXN1 SEMA4A NRP1 RTN4R ALS2 FN1 B4GALT5 APBB1 PTK2 PTN NIN PAK3 SEMA6A FSTL4 BRSK2 SPP1 SEMA5A CNTNAP1 STMN1 PLP1 ERBB2 PLXND1 FZD3 TRIM46 MAPT PSEN1 STK25 NRP2 DAB1 ATP8A2 RND2 NTN1 SEMA3G C12orf57 ALCAM NPTN CERS2 SRF EMB AUTS2 PTPRS EXT1 CHN1 CASP3 PLXNB1 ARHGAP4 CTNNA2 S100A6 CRPPA APLP1 NOTCH1 LAMB2 CCK SEMA3E L1CAM ZPR1 FEZ1 AFG3L2 RGMA THY1 TMEFF1 SLIT2 STK11 NEXN TTC8 ANOS1 LHX4 IST1 CTTN SVBP ULK2 SKIL ARTN SEMA3A MAP2K1 RPS6KA5 PTPRM PICALM KIF5B BMP7 ATOH7 TRPV2 CTNNA1 ULK1 RPL24 CNTN2 EPHA3 ECE1 OR10A4 FGF13 ISLR2 NREP KLF4 ROBO3 SPRY3 PPP3CB SLITRK2 SEMA3B ANK3 VAX2 DRD2 KIF5A EPHB6 SLITRK5 STXBP1 DISC1 MAP6 PTEN PALLD SEMA6D CHODL EPHB2 PLXNA3 CRTAC1 OLFM1 CDH11 NDEL1 UCHL1 NFIB FLOT1 APLP2 BMPR1B MAP1B KLF7 LYPLA2 UNC5A KEL SYNGAP1 BAIAP2 CREB1 GRN NTNG2 EPHB4 LAMA5 SLITRK6 NGF NEFH NUMBL SEMA3F DLX5 VASH2 PLXNA2 LHX1 MTR DIXDC1 ADNP PRKCQ KIF5C VEGFA SHOX2 ACTB SLC25A46 EFNA3 ROBO4 INPP5F SCARF1 LRIG2 RAB21 UNC5B OPHN1 SEMA7A USP9X ATL1 NDN ITGB1 AMIGO1 GDNF DNM2 TUBB3 PLXNC1 NPTX1 TBCE MAP1S SEMA4D RAC1 EPHB3 SPAST EDNRA VSTM2L NOTCH2 NTNG1 NEFL SPTBN4 LIMK1 DHFR SPG11 TIAM1 ADARB1 APP LHX2 MGARP DVL1 VCL TOP2B NLGN3 TUBB2B LMTK2 DAG1 RAB3A NOTCH3 B4GAT1 APOE SLC9A6 RET TCTN1 NECTIN1 MBP GLI2 ETV1 SIPA1L1 NR4A2 TNFRSF21 EFNA4 ADCY1 SEMA3C PLXNB2 BCL11B NRXN3 SLITRK4 PLXNA4 ISL2 KALRN SHTN1 STK24 MAP2K2 ANAPC2 RNF6 SSNA1 CNTN4 DCLK1

Column: mmc2.xlsx-E_GO-BP_scores_for_neural_terms-Unnamed_1
Genes (315): TSPO MAP6 HDAC2 PRTG LPAR3 LIF ITGB1 CDH4 BIN1 ROBO2 DBNL RNF6 CUX1 SLIT2 BAIAP2 EPHB2 NOTCH1 GOLGA4 DNAJB11 WNT3A MAP1B DAG1 WDR62 PLXNB2 SEMA3F HES2 BDNF SEMA3B SPART SEMA3E YAP1 BMP7 THY1 NKX6-1 NAP1L1 HDAC1 PRKCI SOX11 PLXNA2 PLXNA3 TENM4 GFAP PCM1 LYN ID4 NRP1 PLXNB3 YWHAH AMIGO1 ULK2 DPYSL5 STAU2 SEMA4F EGR2 LDLR CDKL5 NPTN DOCK7 SEMA4B OPRM1 PLXND1 ZNF365 TP73 MAPT GRM5 NTN1 PARP6 WNT3 LRP4 PPP3CA ANAPC2 PLAG1 ADNP DLX2 GPER1 KDM4A PROX1 RAPGEF2 ACE BMPR2 NGF RTN4 ULK1 MME NTRK2 CYFIP1 SMO MAP2 DAAM2 CXCR4 TLR2 TWF2 MEGF8 RYK TGFB1 ID2 BHLHE40 TBC1D24 PTN RASSF10 GJC2 IL1RAPL1 SYNGAP1 POU4F1 FBXW8 PSEN1 SHANK3 SMURF1 B2M SS18L1 DYNLT1 MACF1 PTEN CHODL DUSP10 APPL2 HMGB2 NOG EFNA5 CAPRIN1 SHTN1 HEY1 SLC7A5 BMPR1A KIT HOOK3 SNW1 CXCL12 SKIL DLL1 BRAF DICER1 FAIM CTNNA1 MAP2K2 SHOX2 EFNB3 MAP3K13 NEFL RAB21 SEMA6B FSTL4 METRN DRD2 FZD3 CUX2 KRAS NFATC4 EEF2K SIRT2 LRP8 ASCL1 TRPV2 ZFYVE27 RNF10 MAN2A1 ZNF488 HES7 SEMA6D NF1 NIN DLL3 SYNJ1 BMP2 DCT YTHDF2 TRIM46 DISC1 SS18L2 HAP1 PLXNB1 FN1 S100A10 GORASP1 CRABP2 MDK RHEB PTPRZ1 ZNF335 ARMCX5-GPRASP2 DHX36 IL6ST SRRT STK11 RUFY3 PTPRD LIG4 TMEM98 CLCF1 PPP1CC IST1 DBN1 XRCC5 VEGFA BHLHE41 SPEN CDKL3 CERS2 LIN28A KDM1A STK25 NUMBL CDH1 HES6 SEMA3C SOX8 TGM2 DLL4 CX3CL1 SEMA4C TP53 LHX2 PAFAH1B1 EZH2 ELL3 SEMA7A LRP2 TIAM1 PRMT5 HLTF PLXNC1 SEMA6A DIP2B SMARCD3 PAK3 NR1D1 PRKCH NEURL1 ACTR2 PLXNA4 GDI1 PRPF19 BRINP1 CTNNB1 SEMA5A MTOR VEGFC CHD7 MAP2K1 SPINT1 ASPA CDK5 DLX1 CUL7 ANKRD27 EPHA4 DIXDC1 HOXB3 LEF1 NUMB NDEL1 TNFRSF1B PLXNA1 DAB1 ISLR2 HES1 SEMA4A RGS14 CAMK2B RNF112 HIF1A ARHGAP4 REST PER2 GPR37L1 MECP2 OBSL1 RB1 SPP1 DRAXIN ITPKA ID1 RND2 MBP ANXA2 ASPM CDKN2B FBXO31 FGF2 HEYL TRIM11 SEMA3D SERPINF1 XRCC2 L1CAM SEMA4G SEMA4D PTPRS SEMA3A TRIM32 SEMA3G E2F1 FGF13 IFRD1 CTDSP1 HEY2 SOX10 SKI SORL1 WNT5A PRUNE1 NF2 GLI3 ROBO1 LIMK1 IL6 SRF KIFAP3 UFL1 RTN4R HES5 CAPRIN2 SEMA6C TIAM2 SERPINE2

Column: mmc2.xlsx-E_GO-BP_scores_for_neural_terms-Unnamed_2
Genes (148): FZD3 SDC4 SFRP2 SEMA3C TWIST1 PLXNA2 DZIP1L IFT57 DEAF1 DVL1 SHROOM3 STIL RPGRIP1L BCL10 SMO ZFP36L1 CELSR1 PRICKLE1 IFT172 IFT140 KDM2B CDK20 WDR19 EPHA2 GLI2 NPHP3 WNT3A PLOD3 ARHGAP35 FZD2 LUZP1 ADM FZD1 TMED2 PRKACB APAF1 OPA1 IFT38 DVL3 ARL13B SCRIB FGF8 CPLANE2 PHACTR4 TGFB1 PTK7 PLXNB2 CBY1 BMP7 TMEM107 AMBRA1 DLC1 TRIM71 TSC1 RARG RGMA CHRD TULP3 PSEN1 RPS7 INTU SFRP1 MTHFR MARCKS NOTCH1 COBL CASP3 KAT5 LMO4 GLI3 NF1 RNF220 SUFU MIB1 TGFB2 GSC TBC1D32 ITPK1 SPINT2 RALA LHX2 MTHFD1 SKI CC2D2A MED12 GLMN WDPCP FUZ DCHS1 LIAS ABL1 DVL2 HECTD1 SEC24B LRP2 GORAB PHGDH ALDH1A2 TCTN1 CECR2 GPR161 STK3 BMI1 MKS1 KAT2A SOX4 SSBP3 VANGL2 ATP6AP2 PTCH1 HIF1A SETD2 BMP4 NOG TSC2 HES5 PROX1 BRD2 VASP RARA TEAD2 IFT52 KIF20B SPINT1 CTHRC1 SOX11 PKD1 SALL4 PKD2 BBS4 FKBP8 MTHFD1L GDF7 PRKACA SEMA4C IFT122 FZD6 HES1 PFN1 WNT5A DACT1 STK4 CITED2 TRAF6 ZNF358 BMP5 C2CD3 NUP133

Column: mmc2.xlsx-E_GO-BP_scores_for_neural_terms-Unnamed_3
Genes (377): SEMA3E VEGFA SMO NRXN1 XRCC5 TLR2 TNFRSF21 GPER1 ASCL1 SEMA4G HES6 CDKL5 HAP1 ANKRD27 ZFYVE27 LRRN3 AGRN ULK1 SPART GRID2 ISLR2 DBNL LRP8 ACE PLXND1 YTHDF2 MBP ZNF365 ROBO2 RHEB SEMA5A EPHB2 RARA STAU2 NPHP3 SMURF1 ST8SIA2 SERPINE2 NSUN5 MDK ARHGAP4 GHRL SEMA4F CXCL12 LRP2 SOX11 CHODL NOTCH1 ASPA SRPX2 PLXNB3 MAP2K1 DLL4 NTN1 GJC2 THY1 DRAXIN PTPRS RNF6 MECP2 SEMA6B ID1 SLITRK5 AMIGO3 KDM1A TRPV2 WASF3 YAP1 LDLR XRCC2 MME TENM4 WDR62 TGM2 ADNP AMIGO1 DNAJB11 TGFB1 TMEM98 KIT LIMK1 STK25 LPIN1 MAP1B NGF BRAF MTMR2 ROBO1 EFNB3 SRF SPP1 CAPRIN2 VEGFC L1CAM EFNA5 APPL2 PTEN SKIL SEMA3G CUL7 JAM2 LRRC24 FLRT3 CUX1 CRABP2 WNT3A MAN2A1 CLSTN1 KIFAP3 METRN RB1 DAG1 S100A10 LIG4 DOCK7 CXCR4 NF2 ANXA2 FLRT2 HDAC1 TP53 SHTN1 CDK5 EIF2AK3 AMIGO2 PAK3 RGS14 KIF14 SEMA3F NUMBL B2M SEMA3C OBSL1 AKT1 SORL1 EGR2 THBS2 ITGAX FBXO31 CTNNA1 HES2 TIAM2 ULK2 CDH4 MYRF ACTR2 IFRD1 ZNF488 PARD3 OXTR ITGB1 LRRN1 RASSF10 SYNDIG1 DLX2 HES5 DIXDC1 NRP1 PRKCI HOOK3 TPPP LRRTM2 PRUNE1 SEMA6C SYNGAP1 E2F1 SLC7A5 SEMA6D SRRT SLITRK2 SHOX2 HDAC2 NIN CTNNB1 NUMB TPBG DIP2B RTN4R RXRG TBC1D24 LPAR3 DLL1 MAP6 DICER1 CLSTN3 GPR37L1 IL1RAP CAMK2B CYFIP1 IL1RAPL1 EZH2 PCM1 NEURL1 DPYSL5 WNT3 TG MAP2 DHX36 NR1D1 BRINP1 RNF112 RAPGEF2 UFL1 EPHB3 SOX10 PROX1 NOG NF1 ARMCX5-GPRASP2 OXT PPP1CC HMGB2 BAIAP2 NTRK2 LIF MACF1 BMPR2 SLIT2 CUX2 FIG4 SYNJ1 SS18L2 TNFRSF1B GLI3 PLXNC1 EPHB1 CDKN2B NLGN1 MAP2K2 RYK LIN28A SLITRK4 ITPKA FGF13 NLGN3 SOX8 SEMA7A ID4 PTN BMP2 NKX6-1 SHANK3 GFAP SEMA3D NEFL ADGRB1 HEY1 LGI4 SLITRK6 GORASP1 ELL3 ID2 LRRC4B YWHAH SPEN PARP6 SLC25A12 FN1 CHD7 CAPRIN1 PER2 NAP1L1 NLGN2 FGF2 HOXB3 IL6ST DRD2 HES1 SEMA4B RTN4 DYNLT1 DCT SIRT2 PLAG1 DAB1 EPHA4 TRIM32 HEYL LRP4 FAIM NFATC4 PLXNA3 SMARCD3 BIN1 PLXNA4 IL6 FSTL4 PLXNA1 SEMA3B PRTG TRIM46 CTDSP1 BHLHE40 BMPR1A KRAS LYN BHLHE41 DLG1 HIF1A SEMA6A HLTF FZD3 HES7 EEF2K DLX1 PRKCH LHX2 SNW1 SEMA3A PPP3CA ANAPC2 FBXW8 TSPO MAPT KDM4A PAFAH1B1 SS18L1 RAB21 SKI ZPR1 TYMP REST TP73 PSEN1 NPTN DAAM2 HEY2 SEMA4C CDKL3 IST1 PLXNA2 CBLN1 NDEL1 CTSC GOLGA4 SEMA4A LEF1 CX3CL1 GRM5 MEGF8 TWF2 DLL3 CERS2 ZNF335 PLXNB2 WNT5A ADGRB3 GDI1 RUFY3 TIAM1 POU4F1 STK11 PTPRZ1 SEMA4D RND2 PLXNB1 DUSP10 RARG BDNF ASPM CLSTN2 DBN1 BMP7 OPRM1 RNF10 TRIM11 DLG5 PTPRD SERPINF1 MAP3K13 PRMT5 CDH1 DISC1 PRPF19 SPINT1 CLCF1 MTOR

Column: mmc4.xlsx-A_Early_embryo_genes_expression-Average_expression_of_human_early_embryonic_neural_genes_across_the_three_clusters_Related_to_Figure_3G
Genes (21): TWIST1 DCT ZIC1 FOXD3 GDF7 SOX10 PLP1 ISL1 NKX6-1 ASCL1 MSX2 COL1A2 ONECUT2 PMEL HES5 MITF SOX2 ZIC2 MSX1 COL3A1 ONECUT1

Column: mmc4.xlsx-C_0061564_related_genes-Average_expression_of_genes_enriched_in_the_axon_development_GO_0061564_GO-BP_term_for_the_four_identified_cell_types_Related_to_Figure_S2D
Genes (38): AUTS2 KLF7 NCAM1 TMEFF1 C12orf57 DPYSL5 SKIL PTN TUBB2B NIN MAP2 DRAXIN APLP1 SEMA6A DPYSL2 NREP EPHA4 ARK2C POU3F2 CRMP1 PAK3 SVBP TUBB3 FZD3 RND2 ENAH PAK2 RUFY3 GDI1 NFASC CDH2 KALRN MAP1B CNTN2 STMN1 MAP6 DBN1 KIF5C

Column: mmc4.xlsx-E_GO0050767_related_genes-Average_expression_of_genes_enriched_in_the_regulation_of_neurogenesis_GO_0050767_GO-BP_term_for_the_four_identified_cell_types_Related_to_Figure_S2F
Genes (24): HDAC2 MAP2 MDK EPHA4 DRAXIN HES6 PAK3 KDM1A DBN1 PTN EZH2 FZD3 MAP6 SKIL RND2 RUFY3 DLL3 NIN GDI1 CHD7 DPYSL5 MAP1B SEMA6A SOX11

Column: mmc4.xlsx-F_GO0030900_related_genes-Average_expression_of_genes_enriched_in_the_forebrain_development_GO_0030900_GO-BP_term_for_the_four_identified_cell_types_Related_to_Figure_S2G
Genes (25): CDH2 ADGRG1 CHD7 ATAT1 APLP1 DRAXIN POU3F3 EZH2 SSTR2 ZEB1 RBPJ KDM1A ATP2B4 BTBD3 POU3F2 NIN C12orf57 ELAVL4 IGF2BP1 AKIRIN2 CNTN2 YWHAE RFX4 MDK SOX2

Column: mmc5.xlsx-C_Skin_cell_markers_expression-Expression_of_human_skin_cell_markers_in_iMel_and_hMel_Related_to_Figure_S2K
Genes (39): CD3E LUM PDGFRA ACTA2 KRT5 KRT15 MYL9 MUCL1 KRT1 AIF1 KRT10 LYZ COL1A2 MLANA CD79B CDH5 DCT TAGLN TYRP1 KRT14 TPSB2 CD3G CD3D MPZ SELE DCN VWF CD79A AQP5 MBP PECAM1 CD68 KRT2 ITGAX PMEL PTPRC MS4A1 TPSAB1 CD40

Column: mmc6.xlsx-A_Spearman_correlation_genes-The_top_100_genes_from_each_cluster_of_hMel_used_in_the_Spearman_correlation_analysis_Related_to_Figure_4B_Figure_S3B
Genes (380): DBN1 GPC3 COL16A1 TGFBI COL1A2 PRSS23 IFITM1 MRPL12 SDCBP PRELP OCA2 TUBB2B PXDN HLA-A SPTSSA CDH1 VCAN VDAC3 VSTM4 CRMP1 PHACTR3 ARF4 PPT1 TPM2 MLPH BMPR1B COL6A2 RASSF3 CCND1 NQO1 WNT5A TBX15 SLC25A5 CTBP2 CST3 GFRA2 CTSB SLC18B1 CD9 HSP90B1 CALR CTSD MDH1 SLC1A4 ID3 SNW1 OSTM1 LIMS2 LYPD1 RBFOX2 CCT6A LPL FKBP5 STOM BASP1 SERPINF1 KIF1A PSMD14 FRZB CTTN ANXA5 IRS2 KPNA2 EBF1 TYRP1 FGFR1 NIPAL3 PLAT APOE CDC16 CNN2 CRYM EDNRB COL5A2 MAL CD248 FBN2 PLS3 CHP1 RPN2 RPL28 MEST EYA3 HLA-C NUPR1 PEPD TMEM59 BEX4 LGALS3BP TRIB2 FADS1 RAB3B JUNB MT2A FUCA2 ISLR CCND2 ACADVL CCBE1 CD82 METTL9 CEP72 AKAP12 RAB38 ZNF749 PDLIM3 PRKD3 CRABP2 BMP4 FBN1 PTH1R DNAJB11 PDIA3 PDCD4 PDGFRA MFSD12 NES FBXO7 MYO1B SAMM50 GPR143 FBXO2 TMEM140 HLA-B MFAP2 ISYNA1 CDH11 ACOT7 THY1 TWIST2 COLEC12 PGLS HNRNPA2B1 PMEL CRYL1 TTC3 COL6A1 CDH6 HARS1 CANX PFKFB2 HSPD1 GMPR FAM89A HSPA5 GPR155 PIP4K2A LOXL2 MARCKS VAMP5 RPS8 RPS3 TRIM47 RPS16 RPL36 MAP1B QPCT CD79B IGFBP5 GNG11 SYNGR1 PCOLCE CYB561A3 RPL13A PDLIM7 ZFP36L1 KRT1 TMEM119 TAPBP AXL CA14 TFAP2B DCT CD59 EFNA1 GNAL RUNX1T1 LAMC3 CTSF ZC3H13 BCAN MTAP RPL18A ETV5 PCSK2 PTGDS ALG8 TULP4 ATP6V1D HLA-DPA1 FSTL1 PRDX3 DERA MTCH2 APCDD1 PAMR1 JUN COL3A1 RHOC TSPAN15 SPARC EGR1 CRISPLD2 CAPG HNRNPA1 TSC22D3 PALLD HEXB SLC7A8 TIMP3 NRP1 FTL NEIL2 RNF144B DCN SLC24A5 DHRS3 HLA-E SFTPC RBMS3 LUM HLA-F NFKBIA PIR LAMB1 ATF3 PLA2G7 COL4A1 TNFRSF14 CLU CCDC3 KCNJ13 FOSB TP53I11 NREP GPM6B ADAMTS1 DPP6 EEF2 HMGN2 RAP2B COL1A1 TBC1D7 FADS2 SOX11 SOAT1 PMP22 CRIP2 ANK2 SAT1 ATP1B1 PDGFRB COL4A2 AHNAK B2M MSC COL6A3 RPS18 MGLL TPM4 ADCY2 TTYH3 TPCN2 GSN TOB1 TPPP3 HERC2 ZNF106 GADD45A ITM2A ST3GAL6 SNAI2 CYGB TCF4 RPL13 VDAC1 MMP11 ANXA6 LRRC17 ARHGDIB COL21A1 PPP1CB TMSB4X CXCL12 APOD RPLP0 IDH2 CLDN11 MXRA5 TSPAN7 HIBCH AHNAK2 PARVA RNASE4 NPM1 FBLN2 RPS12 CCND3 TIMM13 CHADL CREB5 ACP5 PSAP TYR COL12A1 LDHB DDIT4 GAPDHS MLANA OLFML3 FOS MLLT11 RPS9 UNC50 IL11RA CTSK PRRX1 FBLN1 CCT3 PPP1R15A SPON1 FXYD3 SRSF6 TBX3 DUSP1 ID2 F2R SERPINE2 QPRT C1QTNF2 RAMP1 MDK PAIP2 CPVL WDR43 MCAM SLC25A6 RETSAT BEND5 ATP1B3 CXCL14 IGFBP3 RPL7A S100A6 TRPS1 LGI3 BMP7 SLC45A2 WSB1 MARCKSL1 PAX3 SRPRB HSPA8 FKBP10 IFI6 S100B IFI27 IER2 RPS23 RDH11 CRABP1 EDNRA GFRA1 SERPINH1 NDRG2 QDPR PFN1 MMP17 BCHE CADM1 MYC EZR CTSA MMP2 TUBB3 COL5A1 SFRP2 ACAA2 LGALS3 CTSL

Column: mmc6.xlsx-B_hMel_stage_genes_in_iMel-Expression_of_specific_genes_from_four_hMel_developmental_stages_in_iMel_clusters_Related_to_Figure_4C; mmc6.xlsx-F_hMel_stage_genes_in_iMel_C1-Unnamed_6
Genes (129): RPS16 DNMT3A PRRX1 TPPP3 PDLIM3 LYPD1 RTTN CD248 MT1E EDNRA LGALS3 ROBO1 CCND1 LUM CD9 TMSB4X THY1 HSPD1 OCA2 COL1A1 RAP2B S100A6 ZNF106 TMEM119 LGI3 APOD CYB561A3 MT2A TWIST2 DCN HLA-C COL5A2 TNFRSF14 MYO1B PLAT MEST CRMP1 TWIST1 COL6A3 COL6A1 GPR155 FOS PTH1R B2M MCAM RBMS3 PCDH18 COL12A1 FXYD3 AXL CDH11 TYR IER2 TMEM59 SERPINH1 PPP1R14B COL1A2 NDRG2 IGFBP5 MFSD12 TULP4 FBN1 TSC22D3 CAPG OLFML3 MYC NRP1 COL3A1 FOSB SPRED1 ATP1B1 CRABP1 COL21A1 RUNX1T1 GNG11 ADAMTS9 MT1F EGR1 MAL SLC1A4 CST3 MFAP2 TPM4 PDGFRA CXCL14 FGFR1 PXDN GNAL JUNB QPRT HLA-E AHNAK GPC3 COL5A1 TGFBI NREP PDCD4 MMP2 CYGB FLRT2 IFI27 ID3 RAMP1 SERPINF1 VCAN COL6A2 MT1M ADCY2 MXRA5 BASP1 HERC2 TCF4 DPP6 CD59 CEP72 LIMS2 HLA-A CLU PRELP CRABP2 HLA-B S100B CTSK SOX11 CEP170 DUSP1 IGFBP3 CCND2 AHNAK2

Column: mmc6.xlsx-C_Melanocyte_stem_cell_markers-Expression_of_melanocyte_stem_cell_markers_in_three_iMel_clusters_Related_to_Figure_4D
Genes (21): NOTCH1 SFRP1 ZEB1 BMP4 LTBP1 GLI1 HES1 NR2F2 SOX9 BMP7 HEY1 DAB2 NR2F1 BMP2 TWIST2 SNAI1 NGFR SMAD1 TGFB3 TWIST1 EDNRA

Column: mmc6.xlsx-D_Melanocyte_stem_cell_score-Genes_involved_in_the_calculation_of_stemness_scores_based_on_melanocyte_stem_cell_from_hMel_datasets_Related_to_Figure_4E; mmc6.xlsx-G_Upregulated_genes_scores-Upregulated_genes_involved_in_score_calculation_across_the_four_stages_of_hMel_in_the_C1_subclusters_of_iMel_Related_to_Figure_S3E
Genes (86): FBN1 TULP4 HSPD1 MXRA5 DNMT3A TWIST1 CRABP2 VCAN TMSB4X GPC3 CEP170 JUNB LIMS2 SPRED1 OLFML3 CCND1 MEST COL1A1 PTH1R DUSP1 IGFBP5 SOX11 MYC PCDH18 FLRT2 RTTN IGFBP3 CRMP1 COL6A2 CRABP1 PDGFRA CXCL14 PLAT COL5A1 CCND2 MCAM FOS MMP2 AXL PDCD4 ID3 THY1 ADAMTS9 TWIST2 COL5A2 EDNRA FGFR1 COL6A3 RPS16 NRP1 RBMS3 MFAP2 DCN LUM SERPINF1 TCF4 EGR1 TNFRSF14 CTSK PPP1R14B MAL COL1A2 SERPINH1 PRRX1 ROBO1 COL21A1 QPRT IER2 PDLIM3 RAP2B NREP TMEM119 COL6A1 LYPD1 CD248 S100B TPM4 MYO1B PXDN FOSB CDH11 ZNF106 COL12A1 BASP1 RUNX1T1 COL3A1

Column: mmc6.xlsx-E_conserved_genes-Expression_of_the_conserved_genes_across_iMel_and_hMel_Related_to_Figure_4F
Genes (71): NRP1 FZD2 FAM114A1 BMP4 EMILIN1 CCND2 THY1 CLMP AXL COL1A2 FLRT2 MAGED1 TCF4 SDC2 LARP6 ID3 TWIST1 TMEM119 COL5A1 TIMP3 MXRA5 F2R COL6A1 THBS1 NET1 PXDN MSX1 PCOLCE SERPINH1 COL1A1 PRRX1 TPM2 VCAN HAS2 PDGFRB LAMB1 EHD2 CEBPD ISG15 SULF2 COL3A1 PDLIM2 KDELR2 FBN1 TPM1 OLFML3 AHNAK GPX8 LOXL2 COL6A2 COL4A2 ARHGAP29 DDR2 BASP1 FN1 LUM COL6A3 SEC31A TGFBI CD248 CNN2 TIMP1 MFAP2 PTK7 CKAP4 SEC24D ID1 NREP LAPTM4A FILIP1L CRABP2

Column: mmc6.xlsx-G_Upregulated_genes_scores-Unnamed_1
Genes (41): IGFBP3 VCAN FOS SERPINF1 DUSP1 LYPD1 LIMS2 SPRED1 IER2 COL1A2 TPM4 RTTN DNMT3A MFAP2 PDCD4 MYO1B PDLIM3 MYC ZNF106 SOX11 TULP4 PLAT S100B ROBO1 EGR1 RPS16 PXDN MAL FOSB HSPD1 CRMP1 MCAM TNFRSF14 RAP2B JUNB SERPINH1 PPP1R14B CEP170 CCND1 TMSB4X QPRT

Column: mmc6.xlsx-G_Upregulated_genes_scores-Unnamed_2
Genes (36): ATP1B1 DPP6 QPRT PDLIM3 FXYD3 LGALS3 CCND1 SERPINF1 HLA-E OCA2 S100A6 IGFBP3 RAP2B TYR APOD NDRG2 CRABP1 HSPD1 MT2A TPPP3 HLA-B MYC TNFRSF14 SLC1A4 CLU CD59 HLA-A PRELP CYB561A3 MAL ZNF106 B2M PDCD4 HLA-C S100B TSC22D3

Column: mmc6.xlsx-G_Upregulated_genes_scores-Unnamed_3
Genes (45): ATP1B1 CAPG CRABP1 MT1M TMEM59 HLA-C SLC1A4 FXYD3 HLA-B TYR TSC22D3 OCA2 GNAL MFSD12 MT1E CST3 CYGB HLA-A PRELP DPP6 MT1F TGFBI AHNAK2 CTSK S100A6 LGALS3 CEP72 MT2A RAMP1 AHNAK TPPP3 NDRG2 B2M CYB561A3 CLU ADCY2 HERC2 CD59 GPR155 GNG11 CD9 HLA-E LGI3 APOD IFI27

Column: mmc6.xlsx-H_C1_subcluster_GO-BP_terms-GO-BP_terms_using_the_upregulated_DEGs_from_the_C1_subclusters_Related_to_Figure_S3F
Genes (622): SLC24A4 DST CD320 PCNA CD9 MBNL2 TMPO GYPC FTH1 UBE2H PSRC1 L1CAM CCT2 CCNF CAPG ID3 LMNB1 VMP1 POLR3K SEC11C EBP MIS18BP1 PIK3R1 H3C4 DYNC1H1 MAP4K4 DPP7 BUB3 MOSPD1 PPA1 TFAP2B C19orf12 MALSU1 ORAI3 UBE2C NCAPH AP1S1 KPNB1 NCAPG2 HMMR TLE1 DCBLD2 BTBD3 NUSAP1 DIP2A TMSB4X SPCS2 ROMO1 YBX1 PSMA7 TBL1XR1 MACF1 MRPS7 BIK FBXO2 S100A1 HMGB2 SRPX CLIC1 HLA-A IGFBP7 PRR11 CDKN1A TIMP1 SUZ12 DIAPH3 DHFR ZNF608 AURKA IGFBP5 EMCN TACC3 CYSTM1 GGCT SGO1 MT-CO1 MRPL18 TM9SF3 TCAF1 ADI1 FAHD2B MT-CO2 CKAP2L ARRDC3 FOXM1 SMARCA1 TUBB3 EMP1 ACP5 EIF2S3 TMEM59 TYRP1 CEP55 C6orf62 ARID5B TRA2A SOX6 PRELID1 GZMM BCAP31 KIF22 OAF PRKDC A1BG DNAJC9 RTTN RGS10 GULP1 RRBP1 ANLN JARID2 CDH19 ELK3 ESCO2 GRN PHLDA1 CDC20 MDM4 KIF14 LZTS1 PRMT1 SDF2L1 CENPU GLS INPP4B LYPD1 IGF2BP2 HMG20B MET MANF H3C2 ID4 VDAC3 MDK COL18A1 LRP1 SLC16A6 LONRF1 GNG11 SPARC EEF1E1 SAC3D1 IFITM2 C21orf91 BIRC6 KIFC1 SCD SLC3A2 PARK7 FBXO5 MITF IFITM3 TXN GMNN TTYH3 CPEB2 DBF4 RPL38 S100A11 ARHGAP11A QPRT BUB1B SHOC2 KIF23 ADGRG1 POP7 DYNC1I2 H2BC9 SPDL1 S100A16 TECR BRCA1 TPX2 PHGDH METRN SGO2 GTSE1 PA2G4 CENPM ERBIN ITGB1BP1 PAG1 CDCA4 SLC11A2 MYO1D PKMYT1 FDPS THBS2 H2AC20 ACAT2 MAML2 TNNT1 CDC42SE1 NME1 VGF ANKRD28 NAV2 PFN1 RRM2 H2AC25 DUSP4 AURKB N4BP2 GPM6B BOLA3 RPS6KA3 KIF18A TAGLN2 ATP6AP1 LGALS1 HMGA1 NANS CXXC5 HSPB1 CDCA2 MT2A TMEM106C SDC3 RPS21 MCM7 MAP1LC3A AFF4 SMC3 TMEM97 RPL8 ITGA1 ZKSCAN1 GAPDH CAPN3 PTPRA JUN ANXA1 MKI67 TPI1 CCNA2 ACTR2 C1QBP PDCD4 TUBB1 UGCG SPON2 TUBB BCAT1 SUPT16H TTK RAB38 UBL3 ENO1 DEK UCHL1 AEBP1 CTNND1 HELLS RGS16 ENC1 ZNF704 HES6 PERP EIF4EBP1 FEN1 CTSD SPP1 PTTG1IP RAB5IF COPRS LGALS3 TUBG1 TYMS CERS4 MCM3 CYGB MAF IFI16 MXD3 RBMS1 RPL22L1 HMGCS1 HSPA5 TSPAN4 PRDX4 PHLDA2 H1-4 IL6ST ERBB3 SSU72 ADISSP PRAG1 YTHDF3 SLC23A2 SPC25 KANSL1 TNFRSF14 MAP2K2 ETFB KPNA2 SRM LMO4 CDCA5 SOX11 ABI1 USP1 PDIA6 KDM5B CIT PARP1 FSCN1 NSG1 TOMM40 CDC6 VAMP8 SAP30 ZWINT DUSP11 CDYL NME4 ASPM PLXNC1 ANKRD50 CSRP2 MLANA KIF11 NDC80 MT-CYB MLPH HJURP HLA-DRB1 PTS NSA2 CDK1 PLP2 PBK USE1 VPS13C ARGLU1 CBR3 MXI1 KIF20B CDK2AP1 TMEM147 PHACTR1 RIMS2 GINS2 MRPS34 SLC18B1 NCAPG MMP17 GCSH PRNP CKAP5 DDX5 BUB1 RAB27A NQO1 PLAAT3 HEBP1 SNCA HEY1 C21orf58 KIF2C ITGA6 EBNA1BP2 SIVA1 IQGAP1 SLC7A5 MGST1 SOD1 S100A6 SNX10 PRSS23 HACD1 SEMA6A CTSL PIR COL6A2 FANCI CENPE ATP7A UBE2T PET100 CLSPN FSTL1 GLA EXOSC8 PSIP1 SAT1 TBC1D7 AVPI1 NMT1 CHCHD6 QPCT DUT DSTYK CAPZA1 CENPF ATP5MK GABARAP ZMYM2 RHOBTB3 LENG8 AK2 KNL1 FABP5 H1-5 ATP2B4 MCM4 ROPN1B VGLL4 POLR2J3 NFKBIA CAV1 GTF2I SMS LY6E ATAD2 ATP5ME TOPBP1 H1-2 PLK1 RGS3 LDHA EMP3 MLLT11 TYR G2E3 CADM1 PMEL SEMA3C FIGN MRPL37 CHCHD10 GSTO1 DNMT1 MFSD12 F2R CYC1 FAM167B S100A13 NUF2 DSTN KIT DLGAP5 IGSF3 CDK6 PRXL2A S100B NUDT4 P2RX7 HPCAL1 SH3BGRL3 ORC6 DTYMK SCARB2 IMPDH2 CHD9 CYP1B1 NCAPD2 SNAI2 CDCA8 SLC5A3 RSL1D1 FABP3 PPP6R2 FUCA1 XPNPEP1 NDUFA3 COL2A1 FXYD5 MND1 FTL LPP CDCA3 EVA1B RFC4 CD74 BEX4 TSPAN10 SEC61G H1-3 TNRC6B CKS2 GSTP1 BHLHE41 MRPS26 H2AX DAB2 MMP2 ABHD2 SMC4 RAD21 CRYL1 VEGFB HMCN1 PTGDS CENPA RND3 MRPL12 GPR143 PRP4K ODF2L RBM6 PSMG1 SERPINF1 TUBA1C ATOX1 RPL39 TSC22D1 DPYSL2 RPA3 C5orf24 IER3 MAD2L1 ARID1B RFC3 AIF1L CTSB FN1 POLR2E RFC2 PRDX5 NBL1 CMC2 AHNAK TUBB6 SMC2 YWHAG XPO1 SKIL CENPX ECT2 PRC1 RAB32 SIGMAR1 DCT MTFP1 SYNE2 CKAP2 PCLAF CENPK DEPDC1 PYGL TRPM1 ARHGAP5 CTSZ SLC39A10 BTG1 CKS1B CARHSP1 TOP2A DRAP1 PPIF MDH2 SHCBP1 TRPV2 SMG1 VRK1 PKM LGALS3BP COL6A1 RFLNB MELK MRPL17 WDFY1 H1-10 RHOQ CYCS BAMBI RAB5C ASAH1 RAD51AP1 STT3B SLC25A5 H3C8 H4C3 STK17A PPIB TUFM TUBA1A TP53INP1 NCAPD3 PLSCR1 GOLGB1 RASSF3 PGAM1 MYBL2 EZH2 SYNGR1 RACGAP1 NMRK2 ETNK1 ZMYND8 TXNRD1 TK1 RPS20 SNRPB MDH1 NINJ1 IGF2R LSAMP CITED1 NASP OCA2 BCAN SLC7A11 RRP7A MIB1 RRM1 NR2F1 NEFL SMC1A SLC24A5 S100A10 TALDO1 ST13 RBBP4 GDF15 G6PD TINCR GMPR SSR3 HSPA8 BAZ1B PGP

Column: mmc6.xlsx-H_C1_subcluster_GO-BP_terms-Unnamed_6
Genes (654): POP7 MT-CO1 EXOSC8 H3C2 BIRC6 HSPD1 PRMT1 MET AURKB SMC3 GYPC MAML2 POLR2J3 ZKSCAN1 TYMS PCNA F2R DST PHACTR1 CCT2 EBNA1BP2 KIF22 ZWINT OCA2 SDC3 TRPM1 EMCN TACC3 RHOQ PSMG1 FTH1 FXYD5 NMRK2 MTFP1 SERPINF1 BRCA1 TOPBP1 ACAT2 NASP SRPX H2AC20 CHCHD10 ADISSP HES6 TUBA1A DTYMK HMGN2 LMNA DBF4 TINCR MRPS7 PGAM1 CKAP2 GAPDH AEBP1 PAG1 FDPS PSMA7 VMP1 MRPS34 CLIC1 APOE CDCA5 C19orf12 NUSAP1 HEY1 RBM6 MND1 PET100 LRP1 H2AC25 G6PD S100B TOMM40 RAN PPIB AHNAK MRPL12 WDFY1 ANKRD28 TNRC6B RPS20 BUB3 TUBB6 NUCKS1 BUB1B STT3B MDH1 TBC1D7 MYBL2 PARP1 NCAPD2 SGO1 CDC6 MDK MFSD12 EIF4EBP1 POLR2E TECR CADM1 FSTL1 BIK USP1 SMC4 SH3BGRL3 TNFRSF14 ASPM TUBG1 CTSZ TMEM106C TRPV2 PRC1 CRYL1 HNRNPAB LMNB1 DIP2A L1CAM CTNND1 CTSL DSTN FOXM1 MELK CKS2 VGF NBL1 PRKDC PLP2 BUB1 DNMT1 CDC20 TIMP1 CENPM AURKA DHFR QPRT SAT1 TNNT1 H4C3 SYNE2 SLC39A10 AP1S1 S100A13 TSC22D1 PGP SCD GABARAP LYPD1 MOSPD1 DPP7 MBNL2 LDHA NAV2 SNX10 RIMS2 SLC16A6 ANLN CHD9 HSPA5 FBXO2 HLA-DRB1 ATP7A CENPE CYCS CKAP2L RANBP1 TMEM59 HJURP ITGA6 SSU72 TAGLN2 DSTYK MYO1D CMC2 KIF14 RAB5IF ATP5MK SPON2 VGLL4 HMGB3 PRDX4 EEF1E1 PRAG1 TCAF1 CYGB LY6E SERPINE2 GSTP1 PCLAF SEC11C SIVA1 CAPN3 VPS13C NUF2 AIF1L PTTG1IP S100A16 MT-CYB MXD4 UBE2H TSPAN4 TXNRD1 NCAPG2 DCT HLA-A MAP4K4 RAB5C SSR3 RPL39 LPP YTHDF3 ITGB1BP1 PPIF SNRPB KPNB1 ABHD2 NFKBIA H3C8 PRP4K HSPA8 PPA1 CD74 KIF20B MDH2 TMSB4X MGST1 RPS21 HMMR S100A11 NCAPD3 ROPN1B UBE2C RGS3 H1-5 LSAMP CSRP2 HMGCS1 MLPH TALDO1 H1-2 MAGED2 NUCLEOLIN SPP1 CAV1 KIFC1 RRP7A GLA ATAD2 MIB1 FAM167B ACP5 TRA2A RPL38 MAD2L1 SMS FTL ZNF608 PRNP HMGB2 H1-3 TFAP2B MCM3 CDKN3 CHCHD6 CTNNB1 RRM1 NME4 S100A1 BTG1 PLK1 NCAPH SCARB2 RACGAP1 PTPRA ARID5B MAP2K2 NMT1 DYNC1H1 PBK SAC3D1 CDC42SE1 SKIL CKS1B RAB27A IGFBP5 KANSL1 ZMYND8 RPS6KA3 RPL8 GOLGB1 PRR11 PLSCR1 TUBA1B DUSP4 CDKN1A EZH2 KIF11 PSIP1 ENC1 NR2F1 NEFL COPRS GPM6B MDM4 SLC23A2 NSA2 STK17A SGO2 MT2A GDF15 MRPL37 SYNGR1 ITGA1 MRPL18 CCT5 METRN GTF2I H1-10 HMCN1 DYNC1I2 JARID2 HPCAL1 LENG8 S100A6 DCBLD2 UBE2S BCAN SMC1A C1QBP PRSS23 TOP2A CYP1B1 BOLA3 PHLDA1 SPDL1 HACD1 TUBB4B CCNA2 CENPU SOX6 SMG1 ODF2L DDX39A RGS10 IFITM2 GSTO1 CCNB1 CDCA4 NINJ1 FAHD2B HMGA1 P2RX7 KIF2C ROMO1 CDCA3 TUBB3 RAD51AP1 ECT2 RFC3 LGALS1 ANXA1 ANKRD50 GMPR IGSF3 YWHAZ IFI16 MMP2 ST13 RASSF3 PRDX5 CEP55 TMEM97 INPP4B ERBIN PIK3R1 MRPL17 TYRP1 MKI67 EVA1B LONRF1 ELK3 SLC24A5 BCAT1 SEC61G MACF1 CENPA ACTR2 TPI1 SLC5A3 DUT ID4 SIGMAR1 NSG1 ARHGAP5 ANP32E MXI1 CDYL TPX2 ZMYM2 H2AX TUFM RFLNB CDK1 BHLHE41 FN1 VDAC3 CITED1 PERP PFN1 MT-CO2 CENPF XPO1 COL2A1 LMO4 PTS CPEB2 CXXC5 TM9SF3 H2AZ1 GNG11 MCM7 TLE1 C21orf91 UBL3 SLC7A11 CCN3 A1BG DEPDC1 MARCKSL1 SPARC EMP3 FANCI TTYH3 SLC7A5 CTSB UGCG CERS4 CDK6 HMGB1 RBMS1 PRXL2A PRELID1 RFC4 COL6A1 YWHAE ATOX1 PTGDS CIT HSPB1 ORC6 PLAAT3 KIT DLGAP5 TK1 FIGN NPM1 C21orf58 BAZ1B ATP2B4 DNAJC9 CYSTM1 MANF GINS2 TXN RBBP4 MCM4 ADI1 HELLS GLS RPA3 MALSU1 KIF18A AVPI1 DEK PHGDH FSCN1 SMC2 UCHL1 CD9 POLR3K TP53INP1 IL6ST NCAPG KIF23 TBL1XR1 PIR CDC42 SNCA ZC3H13 SLC3A2 C6orf62 TUBA1C GGCT ARGLU1 RRBP1 PDIA6 SEMA6A SPC25 KDM5B TSPAN10 DRAP1 CAPZA1 H3C4 PHLDA2 THBS2 HSP90AA1 RAB32 CCNF XPNPEP1 ERBB3 ETNK1 MRPS26 GMNN CDCA8 RRM2 NQO1 COL18A1 QPCT AK2 TTK DPYSL2 CARHSP1 CKAP5 DAB2 LZTS1 RFC2 MLLT11 HMG20B BAMBI A2M H2BC9 PLXNC1 RND3 SUZ12 EBP SUPT16H IGF2R ID3 RPL22L1 DIAPH3 SRM CD320 TMPO FEN1 CBR3 MMP17 LGALS3BP PKMYT1 IER3 YBX1 SPCS2 PPP6R2 H1-4 CENPK RAD21 SHCBP1 RGS16 IFITM3 ASAH1 ZNF704 NUDT4 USE1 NME1 ORAI3 G2E3 SMARCA1 PYGL CDCA2 MLANA N4BP2 ENO1 C5orf24 BCAP31 BIRC5 RTTN ETFB PKM MAP1LC3A CYC1 PDCD4 SHOC2 GCSH SLC18B1 GRN SDF2L1 JUN KPNA2 CLSPN FBXO5 FABP5 CAPG DDX5 IMPDH2 CDK2AP1 GPR143 SLC24A4 VAMP8 VEGFB CENPX FUCA1 LGALS3 HEBP1 VRK1 TUBB MITF ABI1 ESCO2 SEMA3C CCNB2 CTSD ARRDC3 COL6A2 SNAI2 GTSE1 PARK7 IGFBP7 NDUFA3 UBE2T BTBD3 SOD1 EIF2S3 FABP3 ARHGAP11A SLC25A5 NANS EMP1 ATP6AP1 C1orf56 IQGAP1 ADGRG1 CENPW BEX4 PSRC1 TMEM147 PA2G4 ATP5ME TYR MAF IGF2BP2 ARID1B KNL1 MXD3 YWHAG SAP30 S100A10 SOX11 OAF MIS18BP1 AFF4 CDH19 PMEL NDC80 GULP1 RHOBTB3 RAB38
